Paper: PMC4996096
Source: Rummagene, which extracts columns of genes from supplementary tables. Genes are given as human symbols even where the study used another organism, and not in the table's order.

Column: ceo-2015-01060.nxml--Gene
Caption: Ct method. The specific primers of genes used for realtime PCR are listed in **Table 1**  Oligonucleotide primer sequences for quantitative reverse transcriptase polymerase chain reactionCOX-2TNF-aMUC5ACMUC5bTP53BAXBCL-2NOX4SOD1GAPDH
Genes (8): SOD1, NOX4, GAPDH, BAX, TNF, MUC5AC, TP53, PTGS2
